Paper: PMC8911152
Source: Rummagene, which extracts columns of genes from supplementary tables. Genes are given as human symbols even where the study used another organism, and not in the table's order.

Column: ijms-23-02708.nxml--Receptor
Caption: proliferator-activated receptors (PPARs), retinoid X receptors (RXRs), and vitamin D receptors (VDRs) [26,27,28,29]. In **Table 1**  Nuclear receptors sharing the same DNA consensus sequence and their role in female reproduction. HRE usually consists of two consistent palindromes (mirror images) or directly repeated hexamers. The palindromes are also referred to as “half-site”, because each site binds to a monomer of the receptor. Typically, TRE, PPARE, RXRE, VDRE, and ERE in the promoter regions of downstream genes contain two half-site sequences AGGTCA in a palindromic repeat, and the direct or inverted repeat arrangement can be recognized by their receptor. GRE, PRE, MRE, and ARE share the same two half-site sequences AGAACA in a palindromic repeat. TRE, thyroid hormone response elements; PPARE, peroxisome proliferator-activated response element, RXRE, retinoid X response element; VDE, vitamin D response element; ARE, androgen response element; GRE, glucocorticoid response element; MRE, mineralocorticoid response element; PRE, progesterone response element. R = adenine (A)/guanine (G), K = G/thymine (T), W = A/T, V = A/cytosine (C)/G, N = A/C/G/TNR1A1NR1A2NR1B1NR1B2NR1B3NR1C1NR1C2NR1C3NR1I1NR3A1NR3A2NR3C1NR3C2NR3C3NR3C4
Genes (12): AR MIER1 NR3C2 PPARA PPARD PPARG RARA RARB RARG THRA THRB VDR

Column: ijms-23-02708.nxml--NR
Genes (15): AR ESR1 ESR2 NR3C1 NR3C2 PGR PPARA PPARD PPARG RARA RARB RARG THRA THRB VDR
